Paper: PMC7311751
Source: Rummagene, which extracts columns of genes from supplementary tables. Genes are given as human symbols even where the study used another organism, and not in the table's order.

Column: fphar-11-00897.nxml--Pathway
Caption: context of the neo-adjuvant treatment of LARC are reported in the following paragraphs (Supplementary **Table 1**)  Main findings from published works on germ-line variants and response to treatment (toxicity and efficacy) in locally advanced rectal cancer (LARC) patients receiving neoadjuvant chemoradiotherapy (nCRT)Fluoropyrimidines MetabolismDPYDDNA RepairERCC1rs3212986ERCC2XPAXRCC1XRCC3hOGG1RAD51Folate pathway/Fluoropyrimidines pharmacological targetTYMSrs16430MTHFRrs1801133Oxidative Stress DetoxificationGSTP1Cellular proliferation/Epidermal Growth FactorEGFRrs2227983rs45608036KRASCCDN1AREGMicroenvironment-Related/InflammationIL8IL13IL17FNFKB1TGFB1rs1800470PAI1rs2227631PAR1TNFA
Genes (20): KRAS, ERCC1, NFKB1, RAD51, XRCC1, TGFB1, XPA, IL17F, EGFR, ERCC2, SERPINE1, CXCL8, TNF, GSTP1, AREG, TYMS, XRCC3, IL13, DPYD, MTHFR
